Paper: PMC3060774
Gene lists read by software from the paper's tables and supplementary files (Rummagene). Names were converted to human gene symbols, whatever the organism studied; row order is not kept.

Column: v1.xml-Table_2-ATPase
Genes (7): SMARCA1, CHD5, CHD2, CHD1, CHD7, CHD9, SMARCA5
